Source: Rummagene, which extracts columns of genes from supplementary tables. Genes are given as human symbols even where the study used another organism, and not in the table's order.

Genes (9): TLR2, STING1, MT-CO2, CGAS, RPLP0, TLR4, MYD88, NOD2, CXCL8
Column: mbio.00046-25-s0001.pdf-1-Gene

Paper: PMC12077116
